Paper: PMC8391094
Gene lists read by software from the paper's tables and supplementary files (Rummagene). Names were converted to human gene symbols, whatever the organism studied; row order is not kept.

Column: main.nxml--Unnamed_0; main.nxml--Locus
Caption: (P < 0.001) and HLA-B (P < 0.001) are significantly associated with COVID-19 severity (**Table 5**)  Summarized locus association testing results obtained using BIGDAWG software. Loci denoted in bold are significant after correcting for multiple comparisonsHLA-AHLA-CHLA-BHLA-DRB1HLA-DQB1
Genes (5): HLA-B, HLA-DRB1, HLA-DQB1, HLA-C, HLA-A
